Paper: PMC6746987
Gene lists read by software from the paper's tables and supplementary files (Rummagene). Names were converted to human gene symbols, whatever the organism studied; row order is not kept.

Column: fgene-10-00825.nxml--Gene_Symbol
Caption: the circRNAs (p < 0.05 and FC ≥ ± 2) ( Figure 1D and **Table 3**)  Partial DEcircRNAs and DEGs as host genes in GISTsFBN2PRKCQCITKITDPP10NRKETV1AMPD3KLKB1PTPRDVCANPLATKCNT2SYT1FHL2DOK6CLEC11AHSPA4LTSPAN5SPATA18ABCB1NR5A2S100A4CRIP1JUNBMMRN1FRRS1ANXA1AKAP12SDC4FBLN5JUNGPT2GNALMYLKCNN1EMCNMT1EARHGEF4RSPO3MFAP5
Genes (40): ASTN1, DPP10, ANO1, ABCA8, CYP4B1, TRARG1, C14orf180, HBA1, MC4R, PPP1R1A, ITLN1, PKD1L2, PRKCQ, CFD, F2RL2, ADH1A, ALDH1L1, SCG5, TENM1, NPPC, ROBO2, SH3GL3, ITGA10, LY6H, VIT, MFAP5, ADH1B, PLAAT5, PTPRH, TBX5, PLIN4, ABCA12, CIT, FBN2, AZGP1, PI16, ADH1C, GYG2, KIT, OBSCN

Column: fgene-10-00825.nxml--Host_gene
Genes (41): ABCB1, KLKB1, CRIP1, S100A4, AKAP12, NR5A2, RSPO3, FBN2, FBLN5, NRK, AMPD3, MYLK, JUNB, SYT1, HSPA4L, ARHGEF4, TSPAN5, SDC4, VCAN, MFAP5, KIT, ANXA1, ETV1, PRKCQ, GPT2, CLEC11A, PLAT, EMCN, DOK6, FRRS1, MMRN1, SPATA18, JUN, GNAL, KCNT2, DPP10, PTPRD, MT1E, FHL2, CNN1, CIT
